Paper: PMC5470989 (part 7 of 11)
Gene lists read by software from the paper's tables and supplementary files (Rummagene). Names were converted to human gene symbols, whatever the organism studied; row order is not kept.

Column: oncotarget-08-34534-s010.xlsx-Table_15-1_indicates_that_the_gene_is_more_highly_expressed_in_early-stage_cancers_than_in_late-stage_cancers_otherwise_is_0_fold_change_1_5_FDR_0_05
Caption: are upregulated in late-stage compared to early-stage cancers in more than three cancer types (**Supplementary Table 12**)
Genes (2476): VMAC, DMRTA1, SLC44A4, CFHR4, MSLN, ETNPPL, CLXN, MCHR1, TNFSF8, TBX6, LBH, AKNA, ITGAL, APOC3, MYH6, HOXB5, RAP1GAP2, COL9A1, PLEKHG6, RGL4, TLR7, PRSS16, CARMIL2, CRIP3, CKMT1B, ZNF69, MTCL3, C10orf105, TNFRSF17, LMNTD1, ITGA4, LRRC4, CYP2B6, TTLL10, NRXN3, SCGB3A1, CD27, CA9, DOCK11, CYP2C9, CLUL1, EVC, ELP3, ABAT, DOCK5, CFHR3, PCDH7, WFDC5, STK36, CDHR4, PGR, OVOL1, CKMT1A, DOCK8, PPP1R1B, EDN2, KCND3, ANK3, REEP6, RPP25, PIK3CD, ADCY5, ADAP1, KIF1A, PRR15L, LMOD2, PKNOX2, HPD, COL21A1, FBLN5, L2HGDH, KLHL31, SULT1A2, PIPOX, ENTPD8, CACNB2, SLC49A3, HAPLN1, CD79B, MYO1G, FBP1, CRIPTO3, MROH9, RBBP8NL, HPDL, CHL1, GAL3ST3, STUM, C4A, SHISA2, SOSTDC1, DMRTC1B, VWA3B, PRUNE2, MAPK4, NPAP1, IQGAP2, AKAP19, ZNF84, CCDC17, CYP26B1, PKP3, MST1, KCNJ4, OAS1, PIK3CG, PYY, SPINK7, LRP2BP, ACMSD, AOC1, RNASE1, MAMDC2, SIDT1, CLDN14, SPATA18, CYP8B1, CRTAC1, LIN7A, PLA2G10, MSX1, ITPR2, DPP4, THNSL2, LTF, CD4, RASSF10, FAM78A, TUBB1, DOCK2, NLGN2, IL36A, NLRC3, TMC7, ARL14, SLC14A2, EFHD1, TPK1, DNASE1L3, ZNF547, UGT1A9, LHX5, HRG, JAML, FAM3B, PLA2G12B, MAPK13, IRX3, SFTA2, RSPH4A, CYP3A5, INSYN1, CLCNKB, TFR2, NELL1, EML6, NAT8, PATL2, TRMT9B, GALNT3, KIF13B, ADAM28, TUBB3, PCK1, LIMS3, CPN2, CYP39A1, TEKT3, TMEM139, SERPINA7, FAAH2, PAPLN, CYP27A1, BCL2L14, ADAMTS8, ANKK1, FUT2, SSTR5, CPO, STX18, CMTM3, TESC, SPON1, ADGRF3, PDK2, CHIT1, MYOZ1, USP2, H4C8, PRR29, SERPINB9, SLC22A16, RAPGEFL1, SLPI, PLEKHD1, APOC2, ANKRD23, LRRC26, CSTA, SLC8A2, MAPRE2, RUNX2, MAK, S100Z, PSIP1, DYNC1I1, MLLT3, KLHL32, FBXL12, NEB, VSTM2A, GRIA2, EVC2, ID1, HPGDS, CD53, GAPT, SUGCT, PERM1, TNNI1, MYBL1, GRAMD2A, TACSTD2, PCMTD1, UROC1, PHYHIP, HDC, ADGB, ARHGEF16, ASPDH, VWA3A, SLC10A4, SLC34A1, IFNE, FCGR2C, ATP1A2, PPM1N, PKLR, DMKN, GCM1, CALN1, LTB, ZNF331, CASQ1, MEF2C, KEL, JSRP1, SYNC, CORO1A, KLRG2, CYP2C18, EVA1C, DRICH1, SPDEF, PTPRC, SLC7A3, SLIT2, LEF1, ABHD1, SLC6A1, CKMT2, CCND2, PNOC, EFNB2, FBXO32, NR0B1, DMRTA2, AQP5, EPS8L1, LDLRAD1, SPHK1, AKR1E2, VGLL2, LTC4S, ADCYAP1R1, FAM47E, GIMAP6, CYP4Z1, PLAGL1, CDHR5, TXK, MLPH, UBASH3A, GZMK, CD38, PLAAT5, GRHL1, CDH16, SLC7A9, LRRC19, PLAU, TSNAXIP1, SLFN11, PEG3, GADD45G, BSND, PBRM1, KCNE1, CCL15, MT1M, ADRA2A, SYNE4, MGAM, DMRT3, DUSP15, SLC25A35, GABRG1, GPR174, CCL28, SERPINA6, NXPE3, BTBD17, AKAP3, NGF, LCP1, PRKCB, TMEM163, ACAD8, PAQR5, FNDC4, SAXO4, MYOM2, CEL, STAP1, CD1A, PADI4, POU5F1, KRT19, C4BPA, EPDR1, SPP2, AGAP2, JCHAIN, CHRNB1, PDE2A, TBX22, ZNF681, CCL16, CD1B, TCAP, IRS4, TRNP1, PTH1R, TSPYL1, DLEC1, SPAG8, TTN, WFIKKN1, EPHA1, ITIH1, RAMP3, VIM, ANKRD29, SLC22A13, SYNPO, NHERF4, TRIM58, CST4, FOXA3, RPH3A, SLC46A2, SLA2, SERINC2, SLC30A10, NMNAT2, CNTNAP5, SLC30A2, ANXA4, SMAD6, CCDC181, SYTL2, CCDC158, SLC16A9, CXCL5, UCN2, PAIP2B, TSSK4, COL28A1, TPPP3, RTP5, C8G, ACAA1, CD79A, RBM20, TNF, SLC25A48, TAFA1, TSPYL5, VTN, DUSP2, DUOXA1, KCNMB4, NALF2, TTC21A, GPR62, MMP26, FMO5, SEMA3E, RXRG, CD5L, CCSER1, GATA3, ZNF793, TJP3, AMPD1, FOSB, OVGP1, FUT6, HSF5, LIMS2, CYP4A22, RCAN1, ANK1, LGALS4, GPR17, PBK, CLEC10A, TUBA3D, ICOS, SPRY3, CAPG, UGT1A1, KLRB1, EPPIN, INPP5J, SLC38A4, CFAP276, TREML2, SHROOM3, PTPN7, FTCD, GIPR, PDK4, ITK, EPHA7, SLC1A2, HAO1, LAMC2, KLHL11, LRRC36, CHRNA3, CPM, APBB1IP, LECT2, CHRNA5, CASQ2, CD69, FHL1, CYP4F8, TTC24, ABCG2, ZNF439, SHISA9, KCNJ3, INSYN2B, FNBP1, SRL, ZNF491, KCNAB3, MYH14, INTS9, ANGPT1, ALDOB, ICAM3, DCST2, DHRS1, GALNT9, RADX, CACNA1S, HHATL, IL17RD, CAPS2, PDSS2, SLC6A19, PRRT3, ZNF132, PLAAT3, SCHIP1, DEFA1B, CHRM3, FREM1, NDRG2, FOXQ1, ASAH1, HSPB7, FAM81B, GPCPD1, WNT1, SLC5A8, ALDH1L1, ANXA3, TCP10L, MUC1, REG1A, ZNF737, LRRC71, IPCEF1, IL5RA, ARC, HSF4, MPV17L, MTUS1, ADGRF1, PSD4, SNTN, ATP10B, SLC22A2, PIK3IP1, COL25A1, SCN10A, ART3, RBP4, FAM216B, FCRL1, CXCL10, ALK, CWH43, HGD, ADAMTS16, AFM, PYROXD2, TAGLN3, TSPAN10, PTGDR2, IL12RB2, SPATA12, ELFN2, TMEM140, NT5E, NICN1, NICOL1, SYNGR3, RASGRP2, STX19, FAM50B, SLC25A15, CXCL17, LY6D, DEPTOR, SKAP1, MAPK15, ST6GALNAC1, SGCG, CYP4F22, TNNI2, CRIP1, VAV1, CXCL6, SLC22A1, HBG2, CHGB, DYNLRB2, ZNF544, DIRAS3, SEC31B, ZSCAN18, DEFB4A, CCL18, ENAM, ACSS3, ESCO2, RARB, FUT5, PARP15, CYP4F11, LRFN2, SLC38A3, AGXT2, GLYATL1, TMEM72, RGN, ZNF536, PM20D1, ZNF844, RELN, DRC1, SLC43A2, HOMER2, LILRA4, SBK1, GAB1, LURAP1, FLI1, CTF1, ARHGAP15, ABTB3, SOWAHA, CFAP58, UGT2B15, RAB19, CLTRN, LPL, C1QL3, GRIK4, ORM2, SLC9C1, MFSD6L, CHRND, SELP, APOLD1, THSD7A, EMCN, MUC2, CD247, TAGAP, FABP4, TNFRSF13B, SATB2, AGXT, STK17B, DSP, PPP1R36, SLC6A15, TET1, BMP6, CYP2U1, DPYS, LDB3, ZNF234, PALMD, OXCT2, ATP1B4, MYL1, GPR83, LENG9, TMEM150C, TBX1, SIM1, CAVIN4, AKR1C4, SSH2, TREH, GPRIN2, CCDC69, RETREG1, PEX5L, CFAP65, RRAD, CIMIP5, GDA, PDE6G, ACADSB, CFHR5, RIMS3, SH3GL2, TFAP2E, SAA4, FNDC11, SOX17, SERPING1, SDCBP2, GPER1, PON3, DGKE, MICB, PIP4P2, AVPR1A, PZP, CFHR1, CCL14, FOXI1, ARHGEF6, ESM1, NKX2-3, DST, ZNF684, BSPRY, EIF4EBP3, OPALIN, XG, KISS1, PAH, PCDHGA3, PAK5, C5orf63, CFAP70, HOXB6, CAB39L, C16orf54, RSPH10B2, ZSCAN1, NAPSA, MFAP3L, ACOXL, PIGR, RIPOR2, SLC38A11, EZR, FBXO33, GPR39, GRM5, LRRN1, TMC4, ALDH3B2, PCK2, RGS12, MYPN, TNFRSF13C, CIMIP2B, XDH, ZNF660, GLOD5, RSPH14, ERMN, CYP4V2, SLC26A4, MTF2, SPMIP4, MYO15B, ASPA, CDR2, TTR, IL12RB1, SPINK4, CCNO, PPARGC1A, GLDC, WDR31, CAPN9, SYBU, SERPINF2, SPTBN5, TMED6, MYLK4, CDC20B, TENT5C, FAAH, CLCN4, CIMAP3, WFDC6, SPIB, EDN3, RNF128, SMIM5, TRIM31, ARHGAP8, CCR7, BNC1, AMDHD1, ZNF860, LRRC74B, CASP1, CAPNS2, EGFL8, TRAF3IP2, ATP8A2, GLIPR1, SYT10, HSD17B13, DDIT4L, NOXA1, SYNE3, TMEM220, REG4, FITM1, TMOD1, SLC4A11, ADHFE1, CDHR1, BCL2L15, PARVG, OGDHL, VAMP1, SLCO2A1, SLAIN1, DNAI7, HEMGN, SLC47A1, STAP2, FAM13C, MYO15A, SLC6A12, MYOT, SDC4, SLC26A9, MCUB, MOSPD1, AMY1A, RERGL, CD300LG, EXOC3L2, GALNT4, AGA, DRC2, RASL10A, IL27, TTF2, MTA3, CACNG1, MAP1LC3A, MYOG, CBLC, JARID2, CDHR3, TCF7, CCDC8, TMEM25, GIPC2, C2CD4A, CDH22, COBLL1, TSPOAP1, PALM2AKAP2, LRRC56, THEMIS2, PROZ, MDM4, H1-0, CEBPE, DOK7, PIP, SELPLG, UGT8, SYPL2, CNMD, PASK, RUFY4, PPP1R3A, IFNLR1, RASGRP1, CAMK4, PTBP2, CFHR2, SIGLEC8, RSPH1, ACTN2, SYNGR1, WFDC2, MYL11, C11orf52, EPHX1, FOS, KLF15, REN, BMP7, MAGIX, MASP2, TRABD2A, ZNF662, ACADL, RASSF6, ZSCAN4, ATP2B2, TOX, CLCNKA, TSPAN1, ADAMTS17, FCHO1, CNR2, YIPF7, CYP2A6, HPGD, MYH13, PCDHGB5, SHMT1, GPSM3, CD164L2, OTC, ROPN1L, GRID2IP, LRP2, EPPK1, GGT6, NBPF1, LMNB1, CXCL3, C10orf71, IKZF2, GNE, PKHD1L1, TFF1, ORM1, ELAPOR1, CDHR2, VSTM2L, BIN2, AZU1, FST, ARHGEF28, CHD1, STK33, TMEM98, CETP, SAPCD1, RUBCNL, GATA5, SST, TRPM8, PLCH2, MAPT, CCL17, SLAMF1, SELL, RDH16, LHFPL3, SLC37A2, SFTPC, ATP13A4, PIM1, CD300LF, FUOM, TMOD4, SCGB2A1, RORA, ETS1, PCP4, NKAPL, CHN2, AMY2B, TCEAL2, KATNAL2, ZNF625, ARVCF, MLIP, LIPE, UGT2B28, GABRP, XIRP2, MLXIPL, GOLGA6L10, PCP4L1, ELMO1, DNAJA4, BDH1, AMIGO2, PLEKHG7, NR0B2, FCN2, FOLH1, DNASE2B, HS3ST5, HSD17B3, SH2D1B, BMP5, SLURP1, CYP3A43, ZNF208, MYO16, SPX, AXIN2, TLE4, ARHGAP30, C9orf152, TRIM15, LCN2, SLC34A2, GAB2, RHOH, GATM, OVOL2, GRIA4, TSKS, CCR8, PTCHD4, UNC5D, GREB1, RAG2, CCDC154, BACH2, P2RY4, CYP4B1, LY6G5B, ALPK3, FABP6, FLT3, ATP2C2, RAG1, CABP1, GLYATL2, ISCU, SBF1, FCHSD1, TMEM213, HPR, RPS6KA6, OCLN, CCDC13, TCF4, MYH1, AQP7, SOD2, GYPE, OSGIN1, ZFP28, EDAR, SDS, ESRRG, CFAP141, MS4A2, SLC5A1, SLC17A4, PON1, RP1, TUBA3E, GIMAP2, DGKD, C19orf18, GALNT16, TRAF3IP3, MPPED2, ADAMTS19, FMNL1, CDCA2, PACRG, TSPAN7, TMEM61, BCAS1, MSH5, RCBTB2, BTN3A2, CERKL, RALGPS1, ANGPTL3, CFAP100, GJB1, IGLL1, TRPV6, BHLHE22, ADCYAP1, ODAM, SPAG17, EFCAB6, ZAP70, ZNF285, HERPUD1, ZMAT4, MYO7B, IRF4, SLC26A7, SHISAL1, NPDC1, SEMA6D, GLTPD2, COXFA4L3, DENND1C, FCGR2B, ACOT12, RNF183, GKAP1, ROBO2, TBX3, TEX2, ABCA6, GPC2, HFE, LILRB5, KCTD14, AGR3, UQCC1, TMEM171, TMEM125, COQ8A, TMEM114, HES5, DNAJB13, GALR1, GPA33, GRIN1, BCAM, LARGE2, RANGRF, GABRB2, NIPSNAP3B, CES3, HAAO, GATB, TFCP2L1, TNFAIP8, LAIR1, MYOZ3, ITGB8, TRPM3, PHYHD1, APOBEC4, OPRK1, FAM169A, CCDC150, STOML3, FAM167A, GLYAT, CSDC2, SLC51A, TPO, OTUD7A, CDKL2, TTC7A, TPSB2, ZNF671, ODF2L, LCT, CACNA2D3, ALDH6A1, DAZ1, CYSLTR1, TRIM2, TMEM38A, GPR55, MYADML2, SLC6A18, CAVIN3, RAET1L, KIF21B, NMT2, LIPC, M1AP, MAPKAPK3, ZIK1, TINAG, CLDN7, CNTRL, B4GALNT2, SERPINA10, C3orf18, GUCY2D, SMAGP, ARHGAP9, RASGEF1B, ILDR1, DYNC2LI1, ANG, MTURN, TM4SF5, ITGAD, DYNLT4, SLC22A25, ZKSCAN7, ALPP, FYB1, CLEC2B, SPAG6, NUTM2F, CUX2, MIOX, HS3ST1, MT1E, IL1RN, AKAP6, CCDC146, WAS, SH2D3C, CCDC33, NRROS, MOGAT3, CFAP107, SLC8A3, PLEKHN1, DTNA, SELENOV, TRAT1, PROM1, HPX, FER1L6, CD19, DNAJC28, ZNF853, ECT2L, BANK1, GPR173, FCRL2, SPA17, SLC8B1, FDCSP, C14orf180, SLC2A2, C17orf107, MMRN2, ATP6V1B2, ICA1, CCDC60, HABP2, GSTO2, BAMBI, PGCKA1, NDST3, CDO1, FAM86B2, SGSM2, ODAD4, IYD, SDR42E1, AKR1D1, BEAN1, DRC7, CARD6, ABCA9, ZNF440, IDO2, KIF5C, PRPH2, EFEMP2, ALDH8A1, ATP6V0D2, TSPAN32, SCGN, LFNG, TTC22, CYP4F3, PELI2, FCRLA, KHDRBS2, JMJD7-PLA2G4B, GNG2, SLIT1, MS4A1, ADAMTS6, CR2, SORL1, ZNF396, TNFSF12-TNFSF13, TRIL, SYT12, ZNF366, EHHADH, CENPV, VNN2, IL20RA, TBC1D10C, CACNA1D, GALNT7, SACK1F, CFAP161, AQP12B, CD8A, CRPPA, CBY2, SLC39A8, MXRA8, SEMA3G, COLEC11, LHFPL7, SPOCD1, CCNL2, CKM, ZFP69, ATP2A1, PITPNM3, MSMB, ZNF677, KANK3, SLC52A1, ACY3, SPTLC3, P2RX6, FRMD1, MACC1, DMBT1, THEMIS, UNC79, SERPINA1, FCRL3, CFAP45, RESF1, ZNF560, UBE2J1, BARX2, GAB3, LDHD, SMTNL1, RAB3IP, FAM3D, CYP4X1, CFD, SLC13A2, KCNH4, ZNF22, KLF4, WNT5A, DES, SULT2A1, PTPRO, CREB3L3, DLX6, CARTPT, NECAB1, TRIM55, NHLRC4, ST3GAL6, CAPS, DUOXA2, ST6GALNAC5, FGFBP1, LRRN4, TFF2, PLA2G7, NUGGC, G6PC1, CREB3L1, RIPOR3, CDH26, CRACR2B, REG1B, CD1E, RGS10, ITIH3, HSD17B11, PALM3, MMEL1, F11, BMERB1, CCNP, SLC7A6, GP1BA, ACSL5, MROH7, SYN3, CD3G, STAG3, IL7R, IRX5, NWD1, PTPRR, MEIOB, PROC, KLK14, TFAP2B, KLHL40, PDE7B, ZBTB16, CLCA4, PCDHB15, HGFAC, SIGLEC6, EYA2, CYP2C19, ACKR1, HDAC7, BLK, NBL1, ABRA, ACE2, GSTA2, ASB12, APOBEC2, ASPG, HAS3, TTC39A, GOLT1A, SUCNR1, UGT2B4, SULT1A1, F2, AIF1L, SCN4A, PITPNC1, PLIN5, MYH3, ERAP2, MAP3K19, DHRS2, KCNK10, CORIN, ECRG4, ATP6V0A4, SNTG1, RORC, GABRB3, RNF180, PPP1R3G, PAX2, SDHA, CCDC68, LRRC75B, SCN7A, ZDHHC15, KRTAP5-10, PSAT1, CD7, DPY19L2, MGARP, KRTAP5-9, GLS2, SEMA5A, MYOM3, MYOZ2, SCNN1G, ITPRIPL1, NGEF, CASR, GPR18, CNGA4, ELF5, SESN1, SLC27A5, PLCD1, NFKBID, FGG, HMGCLL1, RNF125, MYL3, GALNT5, FOXA2, SAMD13, VENTX, CLEC17A, PANK1, UCP2, TTC39C, SLC16A12, MYF6, NOSTRIN, ATOH8, MYBPC2, ZNF177, ZNF80, SLC17A2, ZNF320, P2RX1, LRG1, TRDN, PPL, TXLNB, SATB1, MUC13, SCN11A, FHDC1, TMEM178A, KLF13, CMYA5, SLC1A1, NIPAL4, CD200, ASB5, SDK2, GNMT, NR1I2, CHAD, ZNF502, TSTD1, GNA14, GAS2L2, UGT1A6, DPF3, EVPLL, RLN2, TRDMT1, CYP4A11, IFNG, COLEC10, ANKRD2, IKZF1, CT83, APOF, TNFSF13, KCTD8, TRHDE, SARDH, ECHDC3, APOH, NAALADL2, LY9, ABCD3, KLF12, FGA, GPT, DACT2, LRRC43, C16orf89, CAMK2A, HS6ST3, MYBPH, SMIM24, GRK5, CAPN13, RIMS2, SERPIND1, HAO2, CD3E, LPXN, KY, RAB20, GSTA1, CFAP73, GDF5, SNRK, CA8, GPLD1, ABCA10, HMGCS2, CFAP77, DUOX2, ENO3, ARHGAP45, CCDC88A, FERMT3, MCF2L, SPON2, JAKMIP2, GFAP, MS4A8, KIF5A, MYH7, CDKN1A, IMPG1, CAPN6, BEST4, MAP4K1, PF4V1, CCDC9B, NUCB2, GDF11, CAMK2B, ESRP1, CCDC198, ATP8A1, MAP7, SASH3, VWCE, ELOVL4, FGD3, HOXB8, IL9R, DCDC2B, LTK, CCDC39, ACSM6, ENKUR, LMTK3, TAT, SH2D1A, DACH2, PIP5K1B, SRGAP3, LIME1, SPMIP6, BMPR1B, AKAP5, PLG, PPP1R1A, EDNRB, TNS4, MFNG, EMX1, SEC16B, KCNJ5, EVI2A, MST1R, ESR2, IL2RG, CYP7A1, ACSM2A, LACC1, CXCL2, FRMPD2, IL16, PLEKHH1, PLEKHS1, ZNF101, ESR1, SLC10A2, TLE2, ERVFRD-1, RASGRF1, C6orf52, DIRAS2, ODC1, MOV10L1, KNG1, ANKFN1, HNF1A, MYB, RCSD1, KLKB1, PXMP4, LDLRAD4, C1orf210, EVL, IGDCC3, C1S, SLC10A1, NKAIN2, ANKRD66, ENPP5, ACSM1, NMRK2, FN3K, TMEM42, FIBIN, ITGB2, HLF, IFIT1, OXT, NCKAP1L, SIAH3, ABI3BP, MYL2, SERP2, MTLN, LINGO4, SIPA1, BICDL2, TTLL2, FBXL17, ZG16B, BEST3, CYP2C8, SLC2A9, ANO4, DNAH9, SRARP, FBLN7, TMPRSS4, RAB25, C1orf87, DTX3, ACOX2, PPM1E, LIX1, PLAG1, DTHD1, PROM2, LBR, TNFAIP6, APOC1, IRF6, LCP2, SLC10A6, C20orf203, CA12, RAET1E, MCF2, C19orf33, ACSM5, SKIDA1, SORBS2, USP44, NLRP11, LRP1B, KCNK6, DLG2, EBF4, AJAP1, PTPN22, ANAPC4, AQP1, KCNK15, PYGM, ACAP1, WFDC12, GRIK3, SPN, DERL3, ENTREP1, JHY, LRRIQ3, GCNT3, KCTD19, WFIKKN2, BHMT2, FGL1, ARHGAP26, CAPN8, RIBC1, BEX1, CHST9, UGT2A1, MUC20, SERPINC1, AKR7L, SCGB1D4, SPMIP8, COX6A2, ANXA10, ITIH4, EPHB6, KLHL6, ARRDC5, NSUN7, CRYGN, BAHCC1, FETUB, ZNF415, ADAMTS13, GBP7, SLC5A7, MRO, SLC15A2, FCMR, GPD1, NKAIN3, TMPRSS2, GAD1, SLC15A3, S100A14, KCNK5, LRRC46, PRKACB, C1orf226, SLFNL1, PRRG2, CLIC6, ADGRV1, CECR2, TUBAL3, MTUS2, LINGO2, AFF3, CDH4, ZEB1, TEK, ADH6, ADIRF, TCN1, SLC2A4, NSG1, KIF9, SRD5A2, ACAT1, FLACC1, ABCC2, MSX2, ABCB11, CD36, CLYBL, MUC5B, MOGAT2, CYSRT1, MBLAC2, C6orf141, PTK2B, AGMO, SULT1C2, FLRT3, CADM4, FGGY, TPPP, CDH9, SHISA3, ACTA1, HPN, ARHGEF37, STXBP5L, ABHD11, IRX6, CRIPTO, FANK1, STAR, RFXAP, UTS2R, TSKU, DMTN, GPR15LG, TFEC, ATAD3C, ZNF433, TMEM174, PLEKHA7, PSORS1C2, CFB, DCSTAMP, SLC22A24, COBL, NKTR, ZNF432, SERPINA11, RASSF5, GRHL3, PKIG, FADS1, PCDHA13, HFM1, WSCD2, RGPD8, NFKBIZ, CFAP157, LRRC2, F5, CIBAR2, PTPRB, LGI3, ATP2A3, NPAS3, ABCA8, NIBAN3, ZNF772, CRHBP, IGSF5, CXCR5, KCNH8, ASGR1, NPR3, ARHGEF38, SULT1C4, QRFPR, PLPP7, LAX1, CYSLTR2, F2RL3, OR51E2, ZNF683, RANBP17, HRC, TMPRSS6, PLCH1, SPMIP5, MAP2K6, DMC1, DIO1, FAM181B, DISP3, ZNF582, CD96, ZNF98, TMIGD2, ALOX5AP, ALS2CL, CHDH, TMC5, CATSPERB, SLC7A4, SORCS1, KCNJ15, PER1, PCDH10, DCAF4L1, AADAC, ARG1, CFAP69, SLITRK6, HSD17B2, FRMD3, SLC25A34, RAP1GAP, FCER1A, MS4A15, HNF4G, UNC5CL, CFAP96, DGKI, CYP27C1, ARMC3, CLDN8, DPP10, SCN3A, PTGER2, ABCG5, CABCOCO1, AMBP, AKAP12, TMPRSS13, CYP4F2, ZNF763, CPNE7, HEBP1, CAND2, SPATS1, PLEKHH2, XBP1, CTSE, SIGLEC15, SLC18A2, SEMA3D, KCNK16, RBP7, MYBPC1, C11orf86, TFF3, PIK3R1, NLRP9, SNURF, GRAP, MYCN, AADAT, RFTN1, DIO2, WNT8B, TUB, CKB, ERLN, HSH2D, EVI2B, SLC40A1, HSPB6, ZNF229, SLC3A1, SYTL1, COL6A5, FYCO1, RS1, KLF2, C16orf86, BTBD16, PLGLB2, MROH8, CITED4, CHRNA4, FGF13, ARL11, ZNF280D, INKA1, SLC46A3, CD5, PDE8B, FMO2, TMEM71, PRG4, SLCO1B1, ZNF804B, NFE2, IHH, SULF2, ETFDH, B3GALT2, ABCC8, ASTL, CCDC170, TESPA1, SLC29A1, TNNI3K, KCNA7, CTSG, PLCL1, LILRA2, CNGA1, MZB1, KLK11, WNT4, FREM2, KDF1, ALB, PRRT4, CFAP90, PPFIBP2, CPS1, HS3ST2, RYR2, PLA2G3, ANGPTL1, FOXP2, ZNF572, CST6, TRIM10, ADAMTSL5, LZTFL1, LRRC34, POU2AF1, MYCBPAP, APOM, VPREB3, TP63, DRC11, LRRC8D, MEI1, CFAP43, ANO1, SLC22A3, NAT1, SLC2A12, TEKT1, RDH12, MT1F, ZMYND12, PLS1, WFDC1, POU2AF3, SLC1A3, NTF4, PDE10A, DCAF12L1, CD2, ALDH1A3, IL36R, AGBL2, NOL4, RPS6KA2, LEAP2, CLEC3B, PRLR, CASZ1, CA6, NEXN, HACD1, HOXB3, CX3CR1, CRACR2A, ZNF549, KRTAP5-8, ZNF135, FZD9, LYNX1, C5AR2, FAM131C, KIT, CD37, RHCE, ZNF471, C9orf50, TLDC2, FASLG, SACK1C, ACSM2B, C4BPB, CSRP3, GBA3, CTSA, CLDN3, APOL1, NECAB2, GRAMD1C, CA4, MAT1A, COL9A3, CALCR, ANKEF1, GPM6B, LMBRD1, CABP4, SRR, DRC5, CAVIN2, FSTL4, PVALB, PIK3C2B, ADRB2, COL4A4, PLPP2, RIC3, NLRP6, EREG, CEACAM1, ZNF334, IL33R, KCNA3, ATP6V1G3, STAC3, KCNH7, NRAP, HJV, TEC, TENT5B, FAM149A, CYP3A7, SLN, SLC14A1, CATIP, FBXO40, FOXI2, F12, FOXJ1, BPIFB1, PLA2G4A, FUT3, ANKRD6, OTOA, ARHGEF19, FBXO27, ZNF540, CAV3, SQSTM1, RIIAD1, HLA-G, CHRNA1, UGT2B7, UBXN10, DEGS2, SAXO2, ACER1, GALNT11, SLC4A4, CMA1, MYRIP, SCN4B, PODXL, LPA, DNAAF6, DPPA4, SLC27A2, MESP2, B3GNT3, KLHL41, APOD, PILRB, KRT1, RTKN2, PLAC8, ZNF211, LRIT3, KCNRG, TEKT5, FRAT1, MUSTN1, HCAR3, NR1I3, SRPK3, PPP1R3C, ABCG8, MT1G, CCDC160, ZNF789, UPK1B, KBTBD8, SACK1E, STEAP1B, ZFP3, OCA2, MAOB, ARMH1, MYH8, RDH5, ZNF154, RUNDC3B, IRAG2, TBC1D1, GYPA, IFI27, ZNF577, RGPD1, TPSAB1, PRAP1, CCDC178, DGKA, ARHGDIB, FBXO5, GALNT15, ULK2, TEKT2, SLC6A14, CACNA2D4, PTCRA, TRO, C22orf15, GFRA2, CDH23, DNAH12, SECTM1, SMYD1, PDZRN3, VIPR1, CYP3A4, DNAH2, CATSPERD, PLCD3, CYP2A7, DNAAF1, BTNL9, HTRA4, TMEM26, MASP1, NALF1, DLX5, WNT2, TNFRSF6B, PCSK9, CYS1, MRC1, ST14, SLITRK4, APOA2, SLC16A10, SLC25A47, SCML4, ESPN, MATCAP1, AZGP1, GP5, MAMDC4, KCNAB1, PKHD1, NEBL, LAMB4, EIF4E3, SFRP1, DMGDH, IGSF11, DEFB132, APOC4, STARD10, STK32A, LYG1, SLC39A4, AMT, ABCC6, CHADL, CRACDL, ERN2, AK7, EDEM1, HACD4, CFAP53, UGT2B10, ARPP21, SUSD3, CPT1B, SLC22A8, ERICH5, CCN6, MIA2, ESYT3, HYAL1, ZNF501, MEP1A, LRRC14B, IL33, TRIM50, TNNI3, CORO6, GRM3, LNP1, PRICKLE1, NCR3LG1, KCNJ13, TCF12, TCTA, F9, SLC15A1, CFAP46, WIPF1, PKD2L1, TMPO, DNAH6, STK32B, MYH2, ZNF541, DNAI3, ENTPD2, FGF12, KIF19, C8B, ATG16L2, LRRC39, SCD5, ALOX15B, RAMP1, SCN2B, ALDH1A1, RAB37, ID4, SLC6A16, CGN, HPCA, CUBN, MMP10, DPEP2, ITPRID1, NINL, SMPX, FLVCR2, SHISA4, TMEM82, TMEM156, CXCL1, HYDIN, MAPK10, ZNF665, SGPP2, FMO3, CAPN14, ZNF492, SCNN1A, ASXL3, PROCA1, SERPINA5, TP53AIP1, HR, FGB, SLC9A5, ZBTB7C, CD1C, KAZN, RNF43, SGSM1, CREB3L4, TTC9, PTER, B3GNT7, SSTR3, PAFAH2, SLC4A1, CEP128, RAC2, ALDH7A1, CBR4, PIK3R5, SLC22A12, ANKUB1, ASGR2, TENM1, DSC2, MAL, SLC16A6, IGSF22, RIDA, LOC391322, MIMS2, SLC43A1, DPP6, A1BG, CARD11, NTN1, PTN, LMOD3, RYR3, WDR72, RASEF, IL17RB, PJVK, INCA1, TOP2B, TMEM130, SCARA3, PGGHG, CPA3, DQX1, LUZP2, P2RY8, KL, SERPINA4, MIA, TMEM101, IQSEC3, TMEM252, FCRL5, LRRC18, MRAP2, HP, DSG2, AGR2, SLITRK5, AQP4, SIT1, PCP2, CXCR4, RBM24, DDN, TTBK1, DNTT, SAT1, CPB2, PGM5, C6, NXNL2, RBFOX1, ACTC1, SYCE3, KRTCAP3, FBXO16, KLHL3, SLC25A18, TREML1, DHDH, BHMT, C6orf132, SLC13A1, SELENBP1, HBG1, MYH4, CYP4F12, TDRD6, PTPRG, SOWAHB, DUOX1, IGFBP6, PHETA2, WSCD1, BCL2L10, CSF3, BRINP1, DRC3, ASRGL1, DDO, AMN, SLC22A6, TACR1, ZNF385B, MMP15, SCGB1D2, NME5, SLC26A5, PCDH9, FAIM2, SHISA6, F7, FAM174B, GREM2, CNTN6, CFAP20DC, ANKRD22, VILL, KAT2B, GLYCTK, SLC22A10, CARD14, TMEM200B, MYOM1, ZMYND10, NEIL1, CLEC9A, KCTD16, KLF8, INTS6L, ADCY2, CNTN4, EEPD1, PCSK5, ERICH3, KCNE3, EMX2, TSLP, VSIG1, HEPACAM2, TBC1D4, EPS8L3, CFH, ENTPD3, MYOD1, SLC16A2, SPNS3, EPB41, COL9A2, AKR7A3, TNFSF10, PRODH2, HSD17B6, CCR9, SLC28A3, MAOA, SERPINA3, CDC42BPG, DNALI1, ADH4, GPC4, GLRX, RHEX, FLRT1, FZD1, TRPM4, MUC12, LCK, KCNS1, PEX11G, GRAP2, CDIP1, PHGR1, NXF3, SLC9A3, RND1, GFI1, AQP3, SLC22A7, RARRES2, PVRIG, SCEL, KRT7, KLHDC7A, C11orf21, LHX1, CTSF, TARP, HSD11B2, AGTR1, ST3GAL5, AGPAT4, FHIP1A, PKDCC, NR3C2, AGBL1, SLC6A20, TM4SF4, COX6B2, CA3, PLEKHB1, FKBP1B, ZNF418, HSPA4L, UPB1, FSHR, MYO5B, PTPRN2, GGTA1, F13B, SNX20, MORN5, TOX3, TFPI2, GALM, SHH, CXCL11
